Gene lists read by software from the paper's tables and supplementary files (Rummagene). Names were converted to human gene symbols, whatever the organism studied; row order is not kept.

Genes (6): AKT1 BMP2 EGFR GAPDH RUNX2 STAT3
Column: 41598_2024_67776_MOESM1_ESM.docx-0-Gene

Genes (10): CDKN2A CXCL8 EGFR HSP90AA1 JAK1 JAK2 NFE2L2 PPARG RUNX2 STAT3
Column: 41598_2024_67776_MOESM1_ESM.docx-1-Node_name; 41598_2024_67776_MOESM1_ESM.docx-2-Node_name

Paper: PMC11284211
